Paper: PMC5961502
Gene lists read by software from the paper's tables and supplementary files (Rummagene). Names were converted to human gene symbols, whatever the organism studied; row order is not kept.

Column: nihms905237.nxml--Gene
Caption: control. The primers for the genes of interest were synthesized by RealTimePrimers.com or Sigma-Aldrich (**Extended Data Table 9**)  Primers used in the qRT-PCR assays for indicated genesACTBDKK1DKK3CCND1KLF4MYCNKD1PROX1S100A4CD44FOSL1GATA6AXIN2
Genes (6): APC2, DKK1, DKK3, GATA6, RNF43, ZNRF3

Column: nihms905237.nxml--Gene_Name
Genes (13): ACTB, AXIN2, CCND1, CD44, DKK1, DKK3, FOSL1, GATA6, KLF4, MYC, NKD1, PROX1, S100A4

Column: nihms905237.nxml--Feature; nihms905237.nxml--Name
Genes (19): BATF, BCL6, CDX2, EGR3, ETS1, FOXC1, FOXH1, FOXO1, GATA2, GATA6, HES1, MAFA, PAX6, PBX1, PDX1, PPARG, STAT1, STAT4, TBX5
